Paper: PMC7326400
Gene lists read by software from the paper's tables and supplementary files (Rummagene). Names were converted to human gene symbols, whatever the organism studied; row order is not kept.

Column: cmar-12-5057.nxml--Node
Caption: (DACH1), and Copine 4 (CPNE4) in the blue module were selected as candidate genes (**Table 1**)  Screening of Hub Genes by cytoHubba (Degrees Ranking)BOLA2EIF3CNOMO3CAND1NAPBTNFRSF10AZNF558C12orf61SSTLGR5PTGDSCNTN3MAGEH1DACH1CPNE4
Genes (14): BOLA2, CAND1, CNTN3, CPNE4, DACH1, EIF3C, LGR5, MAGEH1, NAPB, NOMO3, PTGDS, SST, TNFRSF10A, ZNF558
